Paper: PMC8714790 (part 2 of 2)
Source: Rummagene, which extracts columns of genes from supplementary tables. Genes are given as human symbols even where the study used another organism, and not in the table's order.

Column: Table_3.xlsx-Table_S3f_IL-ILLN-JE-JELN_DEG-Unnamed_8
Caption: DE (FDR < 0.05) when comparing MAPinf versus MAPneg cows ( Figure 1A and **Supplementary Tables S3A–D**)  Click here for additional data file
Genes (65): ACOD1, ACSL6, ADAMTS19, BCL2A1, BST1, CA8, CARMIL3, CBR1, CCR1, CD163, CD180, CD1E, CD274, CFAP221, CHI3L1, CXCL9, DUOX2, EGR2, ELOVL5, ENPP5, EOMES, FKBP5, GPNMB, HP, IFI6, INSC, ITGA8, LGMN, LIPA, LTC4S, LYZ, MRC1, MSN, MSR1, MX2, MYBPH, NOD1, NOD2, NOS2, OLR1, P2RX1, PLA2G2A, PLA2G5, PTAFR, RAB7B, S100A11, S100A12, S100A2, S100A8, S100A9, SAMD9, SLC13A5, SLC22A16, SLC31A2, SLC5A6, TACR3, TBC1D2B, TM4SF19, TNIP3, TRPV1, TSC22D3, TTN, VSIG4, VSTM1, WNT2

Column: Table_3.xlsx-Table_S3f_IL-ILLN-JE-JELN_DEG-Unnamed_10
Caption: DE (FDR < 0.05) when comparing MAPinf versus MAPneg cows ( Figure 1A and **Supplementary Tables S3A–D**)  Click here for additional data file
Genes (15): AOAH, ASGR2, ATP13A3, CD68, CD74, CLEC4E, DCSTAMP, FAM234B, FGD2, FOXRED2, HMOX1, PFKFB3, SCRN3, SLC45A3, SNX10

Column: Table_3.xlsx-Table_S3f_IL-ILLN-JE-JELN_DEG-Unnamed_13
Caption: DE (FDR < 0.05) when comparing MAPinf versus MAPneg cows ( Figure 1A and **Supplementary Tables S3A–D**)  Click here for additional data file
Genes (12): CD14, CREG1, CYBB, CYP27B1, CYSLTR2, DPEP1, IFI30, MAP3K8, NAIP, NCF1, NCF2, NUPR1

Column: Table_3.xlsx-Table_S3f_IL-ILLN-JE-JELN_DEG-Unnamed_15
Caption: DE (FDR < 0.05) when comparing MAPinf versus MAPneg cows ( Figure 1A and **Supplementary Tables S3A–D**)  Click here for additional data file
Genes (24): ABCC8, ADCYAP1R1, ATP8B4, CCL2, COL4A6, CPA3, DDIT4L, EYA3, FHL5, FOS, GAPDH, HYOU1, IL17RB, NFE2L1, PEDS1, PRKAG3, PTDSS1, PTPRO, RGS2, SERPINB6, SLC17A9, SPTA1, TTC21B, UGT8

Column: Table_3.xlsx-Table_S3g_IL-ILLN_shared-uniq_G-Table_S3g_Unique_and_common_DE_genes_identified_in_IL_and_ILLN
Caption: DE (FDR < 0.05) when comparing MAPinf versus MAPneg cows ( Figure 1A and **Supplementary Tables S3A–D**)  Click here for additional data file
Genes (493): ABCA3, ABCB1, ABCG1, ACADS, ACOD1, ACSF2, ACSL6, ACSS1, ADAM19, ADAMTS19, ADCY7, ADGRE1, ADORA2B, AGBL3, AGMO, AIG1, ALDH1A1, ALDH3A2, AMN, ANGPT2, APBB1IP, APOA1, APOB, APOBEC3H, ARHGAP30, ARL11, ARMC12, ASAP1, ASGR2, ATP13A3, ATP6V0E1, B3GNT3, B3GNT5, BAIAP3, BATF2, BCL2A1, BIN2, BMP4, BPIFB1, BST1, BTLA, C11orf86, C16orf54, C16orf96, C1QA, C1QB, C1orf54, C21orf91, C3AR1, CA8, CALR, CARMIL3, CBLB, CBLN4, CBR1, CCDC180, CCL19, CCL4, CCR1, CCR7, CD163, CD180, CD1E, CD200R1, CD27, CD274, CD28, CD37, CD4, CD40, CD44, CD48, CD68, CD72, CD79A, CD79B, CD83, CD84, CDH10, CDHR2, CEACAM1, CFAP221, CHI3L1, CHP2, CHSY1, CIITA, CLCN1, CLCN2, CLDN15, CLEC1A, CLEC4E, CLEC4F, CLEC6A, CLEC7A, CLIC2, CLNK, COL17A1, COL23A1, COL4A3, COL4A4, COXFA4, CPO, CPXM2, CR2, CREG1, CRTAC1, CRYBG3, CRYZ, CSF1, CSF1R, CSGALNACT2, CTSA, CTSC, CTSH, CTSK, CTSS, CTSW, CTSZ, CXCL1, CXCL11, CXCL13, CXCL16, CXCL9, CXCR3, CXCR4, CXCR5, CYBB, CYFIP2, CYP1A1, CYP27B1, CYP2C18, CYP2C19, CYP4F2, CYP4V2, CYTH4, DCSTAMP, DDC, DEGS2, DEPDC5, DMRTA2, DNAH10, DNAH17, DNAJB7, DPEP1, DRAM1, DTNB, DUOX2, DUOXA2, DUSP2, ECI2, EDN3, EFCC1, EFNA1, EGR2, EID2, ELK3, ELOVL5, ENPEP, ENPP5, ENTPD2, ENTPD8, EOMES, EPHX1, EPS8L3, ERICH4, ESPN, ETNK2, ETV6, EVI2B, F11, FCER1G, FCGR1A, FCMR, FCRL1, FDXR, FERMT3, FGR, FKBP5, FLI1, FMN2, FMNL1, FMNL3, FMO5, FST, FTH1, FXYD5, FYB1, GAL3ST1, GBP2, GBP4, GBP5, GCNT3, GHITM, GIMAP7, GLDC, GMFG, GNA15, GNS, GPD1, GPNMB, GPRIN3, GPT, GSAP, GUCA2A, GUCA2B, GZMK, HAAO, HABP4, HACL1, HES2, HEXB, HIF1A, HOOK2, HP, HVCN1, HYAL1, ICAM1, ICAM2, IDO1, IFI16, IFI30, IFI6, IFIT1, IFIT2, IFNLR1, IGSF6, IHH, IKZF1, IL10RA, IL12B, IL18RAP, IL1RN, IL2RB, IL2RG, IL4I1, IL7R, IMPDH1, INPP5D, INSC, ISG15, ITGA8, ITGAL, ITGB2, KCNA3, KCNB2, KHK, KIF12, KIF19, KLF10, KLHL5, KLHL8, LAG3, LCP1, LDHA, LDHD, LDLRAP1, LEF1, LGALS9, LGMN, LGR5, LIPA, LPL, LRAT, LRRK1, LRRK2, LRRN3, LTB, LTB4R, LTC4S, LTF, LY6E, LYPD8, LYZ, MAP3K8, MAPK4, MAT2B, MERTK, MGAM, MIA2, MLKL, MME, MMP15, MOB3A, MOCOS, MOCS1, MR1, MRC1, MS4A1, MSN, MSR1, MTHFD1L, MTHFD2, MX2, MYBPH, MYC, MYO1G, NAIP, NAPSA, NCF1, NCF2, NCSTN, NFAM1, NFE2L3, NFKBIA, NFKBIZ, NGEF, NINJ1, NLRC4, NMI, NOD1, NOD2, NOS2, NQO1, NQO2, NRN1, NRROS, NSUN7, NUDT16, OLR1, P2RX1, P2RY6, PAF1, PAQR5, PARP8, PARVG, PCBD1, PCLO, PDE6B, PDZK1, PEBP1, PEPD, PFKFB1, PI4K2A, PITX2, PKP3, PLA2G2A, PLA2G5, PLAC8, PLCD1, PLEK, PLLP, PPP1R18, PREX1, PRKCZ, PSAT1, PSPH, PTAFR, PTPN1, PTPN7, PTX3, RAB44, RAB7B, RAC2, RAP1A, RASAL2, RCSD1, RGL1, RGS1, RGS20, RHOD, RHOG, RILPL2, RNASE6, RNF128, RNF213, RPA1, RTP4, RUNX2, S100A11, S100A12, S100A2, S100A8, S100A9, S1PR5, SAMD3, SAMD9, SAMHD1, SAMSN1, SARM1, SCARB1, SCIMP, SCNN1A, SCPEP1, SCTR, SDS, SEC14L1, SEC16B, SELPLG, SEMA3B, SERHL2, SERPINA5, SERPINB5, SERPING1, SGPP1, SH2D1A, SH2D3C, SH3BGRL3, SH3KBP1, SHISA5, SLAMF1, SLAMF7, SLAMF8, SLC11A1, SLC13A5, SLC15A3, SLC1A1, SLC22A16, SLC25A19, SLC25A34, SLC26A6, SLC27A5, SLC29A3, SLC2A5, SLC31A2, SLC36A2, SLC46A2, SLC5A6, SLC67A1, SLC6A9, SLC7A1, SLC7A9, SLC8A3, SLC9A2, SND1, SNX10, SP110, SPIC, SPN, SPNS2, SPOCK2, ST3GAL1, ST6GAL1, STAB2, STAT1, STAT2, STING1, STK10, STK4, STRADA, SUSD1, SUSD2, SYDE2, TACR3, TAGAP, TASL, TBC1D2B, TCAIM, TCN1, TECR, TFEC, TIFA, TIGAR, TLR4, TM4SF19, TMEM106A, TMEM184A, TMEM82, TNFAIP3, TNFRSF18, TNFRSF1B, TNFSF13B, TNFSF8, TNFSF9, TNIP1, TNIP3, TPP1, TRPV1, TRPV2, TSC22D3, TSKU, TTLL1, TTN, TYK2, TYROBP, UBD, UGT1A1, VCPIP1, VNN1, VNN2, VSIG4, VSTM1, WARS1, WDFY4, WIPF1, WNT2, XAF1, XCR1, ZDHHC18, ZMYND15, ZNF365, ZNF454, ZNF618, ZNFX1

Column: Table_3.xlsx-Table_S3g_IL-ILLN_shared-uniq_G-Unnamed_2
Caption: DE (FDR < 0.05) when comparing MAPinf versus MAPneg cows ( Figure 1A and **Supplementary Tables S3A–D**)  Click here for additional data file
Genes (85): ABCC8, ADCYAP1R1, AK5, ARHGAP28, ATP8B4, BIRC3, CCDC14, CCL2, CCL20, CD226, CD38, CD40LG, CDKN1A, CNTN1, CPA3, CXADR, CYSLTR2, DAPL1, DDIT4, DDIT4L, DERL3, DMBT1, DPEP2, EGLN3, ELMOD1, EPN1, EYA3, FAM234A, FGF7, FHL5, FOS, GAB4, GADD45A, GALNT3, GCNT4, GFRA1, GNG7, GPR15, GRAMD1A, GUCY1B1, HRH1, HYOU1, IFITM10, IGFBP2, IL17RB, ITK, JDP2, KCNK2, KCNMB1, LAT2, LPIN3, MAGEE2, MTHFD2L, MYBL1, MYH14, MZB1, NAGK, NFE2L1, PEDS1, PELI1, PI16, PRDM1, PTDSS1, PTN, PTPRO, QPCT, RAPGEF6, RCAN3, RERGL, RGS13, RGS2, RGS5, SERPINB6, SERPINE2, SLC16A12, SLC17A9, SPTA1, STAG3, STEAP2, THEMIS, THEMIS2, TTC21B, TTYH3, UBALD2, UGT8

Column: Table_3.xlsx-Table_S3g_IL-ILLN_shared-uniq_G-Unnamed_4
Caption: DE (FDR < 0.05) when comparing MAPinf versus MAPneg cows ( Figure 1A and **Supplementary Tables S3A–D**)  Click here for additional data file
Genes (11): AOAH, CD14, CD74, FAM234B, FGD2, FOXRED2, HMOX1, NUPR1, PFKFB3, SCRN3, SLC45A3

Column: Table_3.xlsx-Table_S3h_JE-JELN_Shared-Uniq-Table_S3h_Unique_and_common_DE_genes_identified_in_JE_and_JELN
Caption: DE (FDR < 0.05) when comparing MAPinf versus MAPneg cows ( Figure 1A and **Supplementary Tables S3A–D**)  Click here for additional data file
Genes (177): A4GALT, A4GNT, ABCA10, ACOD1, ACSL6, ADAMTS19, ADAMTS2, ALOX5, ALOX5AP, ARG2, ATF3, B9D2, BAG3, BCL2A1, BIN1, BST1, CA8, CAPNS1, CARMIL3, CAVIN4, CBR1, CCN2, CCR1, CD163, CD180, CD1E, CD274, CD5L, CDCA7, CENPV, CFAP221, CFI, CHI3L1, COPRS, CORO1C, CUEDC2, CXCL9, CYB5A, CYSLTR2, DHFR, DKK1, DUOX2, DYNLT1, EDNRB, EGR2, EIF4EBP1, ELN, ELOVL5, EMB, EML5, ENPP5, EOMES, EPHB3, F13A1, FAM181B, FAM20A, FAM20C, FFAR4, FKBP1A, FKBP5, FLT1, FUNDC1, FXYD3, GALNT5, GDPD5, GP2, GPNMB, GPR68, GPR82, HDAC5, HEBP1, HEPACAM2, HHIP, HP, HTRA1, IFI6, IGFBP3, INSC, ITGA8, KDR, KLF15, KLF9, LGALS1, LGMN, LIF, LIPA, LTC4S, LYZ, MACC1, MAP2K1, MAP7D1, MAPK1IP1L, MAPRE1, MCEMP1, MDN1, MECOM, MLPH, MRC1, MSN, MSR1, MX2, MYBPH, MYOF, NECTIN3, NOD1, NOD2, NOS2, NPNT, NRP2, NUDC, NUPR1, OGFRL1, OLR1, OPTN, P2RX1, PBLD, PDK4, PEA15, PKHD1, PLA2G2A, PLA2G5, PLEKHO1, PPP1R15B, PRAM1, PTAFR, PTH1R, PXDC1, RAB7B, REG3G, REP15, RHOB, RND2, S100A11, S100A12, S100A2, S100A4, S100A8, S100A9, SAMD9, SH3BGRL, SIGLEC1, SLC12A2, SLC13A5, SLC22A16, SLC31A2, SLC38A11, SLC5A6, SLITRK6, SPINK4, SPSB1, ST6GALNAC1, STAB1, SYCP3, TACR3, TARM1, TBC1D1, TBC1D2B, TDRKH, TIMP2, TLN1, TM4SF19, TMEFF1, TMEM116, TMEM150C, TNIP3, TRPV1, TSC22D2, TSC22D3, TSPYL5, TTN, TXLNB, VSIG4, VSTM1, WFS1, WNT2, ZBTB16, ZNF219

Column: Table_3.xlsx-Table_S3h_JE-JELN_Shared-Uniq-Unnamed_2
Caption: DE (FDR < 0.05) when comparing MAPinf versus MAPneg cows ( Figure 1A and **Supplementary Tables S3A–D**)  Click here for additional data file
Genes (173): ABCC8, ABI3, ADCYAP1R1, ADGRL3, AGTPBP1, AHCY, ALG13, AMIGO1, AMN1, AP2M1, ARID3A, ARMC8, ARMCX5, ATP6V1A, ATP8B4, BLVRB, BTG3, C6orf141, C9, CAPRIN2, CASD1, CCL2, CCN1, CD5, CDH24, CPA3, CPS1, CREG1, CYBA, CYBB, CYP27B1, DCXR, DDIT4L, DDOST, DHRS4, DNAJB11, DPEP1, DRAM2, DTNBP1, DYRK2, EBF2, EDF1, EFNA4, ERGIC1, ETFB, EYA3, FABP1, FAM111B, FAM234B, FHL5, FOS, FOXRED2, FUCA2, GLDN, GNAI2, GNG10, GPI, GRIN3A, GSR, GTPBP8, HAS2, HCK, HCN2, HECA, HMOX1, HYOU1, IFI30, IL17RB, KCNMA1, LAMTOR2, LRIG2, LRRC20, LRRC49, LUC7L, MAP3K8, MAP4K2, MAP9, MCUB, METTL24, MGAT1, MPP1, MPZL3, MREG, MTMR9, MYCBP2, MYH11, NAALADL1, NADK, NAIP, NCF1, NCF2, NCF4, NDUFA8, NFE2L1, NFYA, NR3C1, ODAD1, P4HB, PALMD, PAQR8, PCDHGA5, PDIA4, PEDS1, PFKFB3, PIK3AP1, PLIN2, PPP6R3, PRKCE, PRNP, PTBP2, PTDSS1, PTPN6, PTPRJ, PTPRO, RAB5C, RALGAPA1, RASEF, RGS2, RICTOR, RIDA, RIPOR2, RNASE1, RPS6KA6, SARAF, SCAI, SCP2, SDF2L1, SENP6, SERPINB6, SERTAD4, SGTB, SIRAL2, SLC14A1, SLC17A9, SLC19A3, SLC31A1, SLC35F6, SLC37A2, SLC7A6, SORD, SPI1, SPTA1, SSR3, STAR, STK11IP, STK39, STXBP5, SYNGR2, TALDO1, TARS1, TFG, TIMELESS, TLR2, TMED2, TMED9, TMEM106B, TMEM220, TNFRSF21, TPI1, TPSAB1, TPSB2, TTBK2, TTC14, TTC21B, TXN, TXNDC17, UBR1, UGT8, VAMP8, VDAC1, WDSUB1, ZBTB44, ZNF286A

Column: Table_3.xlsx-Table_S3h_JE-JELN_Shared-Uniq-Unnamed_4
Caption: DE (FDR < 0.05) when comparing MAPinf versus MAPneg cows ( Figure 1A and **Supplementary Tables S3A–D**)  Click here for additional data file
Genes (10): ASGR2, ATP13A3, CD14, CD68, CLEC4E, COL4A6, DCSTAMP, GAPDH, PRKAG3, SNX10

Column: Table_3.xlsx-Table_S3i_ILLN-JELN_uni-shared-Table_S3i_Unique_and_common_DE_genes_identified_in_ILLN_and_JELN
Caption: DE (FDR < 0.05) when comparing MAPinf versus MAPneg cows ( Figure 1A and **Supplementary Tables S3A–D**)  Click here for additional data file
Genes (70): AK5, AOAH, ARHGAP28, BIRC3, CCDC14, CCL20, CD226, CD38, CD40LG, CD74, CDKN1A, CNTN1, CXADR, CYSLTR2, DAPL1, DDIT4, DERL3, DMBT1, DPEP2, EGLN3, ELMOD1, EPN1, FAM234A, FGD2, FGF7, GAB4, GADD45A, GALNT3, GCNT4, GFRA1, GNG7, GPR15, GRAMD1A, GUCY1B1, HRH1, IFITM10, IGFBP2, ITK, JDP2, KCNK2, KCNMB1, LAT2, LPIN3, MAGEE2, MTHFD2L, MYBL1, MYH14, MZB1, NAGK, NUPR1, PELI1, PI16, PRDM1, PTN, QPCT, RAPGEF6, RCAN3, RERGL, RGS13, RGS5, SCRN3, SERPINE2, SLC16A12, SLC45A3, STAG3, STEAP2, THEMIS, THEMIS2, TTYH3, UBALD2

Column: Table_3.xlsx-Table_S3i_ILLN-JELN_uni-shared-Unnamed_2
Caption: DE (FDR < 0.05) when comparing MAPinf versus MAPneg cows ( Figure 1A and **Supplementary Tables S3A–D**)  Click here for additional data file
Genes (157): ABI3, ADGRL3, AGTPBP1, AHCY, ALG13, AMIGO1, AMN1, AP2M1, ARID3A, ARMC8, ARMCX5, ASGR2, ATP13A3, ATP6V1A, BLVRB, BTG3, C6orf141, C9, CAPRIN2, CASD1, CCN1, CD5, CD68, CDH24, CLEC4E, COL4A6, CPS1, CREG1, CYBA, CYBB, CYP27B1, DCSTAMP, DCXR, DDOST, DHRS4, DNAJB11, DPEP1, DRAM2, DTNBP1, DYRK2, EBF2, EDF1, EFNA4, ERGIC1, ETFB, FABP1, FAM111B, FUCA2, GAPDH, GLDN, GNAI2, GNG10, GPI, GRIN3A, GSR, GTPBP8, HAS2, HCK, HCN2, HECA, IFI30, KCNMA1, LAMTOR2, LRIG2, LRRC20, LRRC49, LUC7L, MAP3K8, MAP4K2, MAP9, MCUB, METTL24, MGAT1, MPP1, MPZL3, MREG, MTMR9, MYCBP2, MYH11, NAALADL1, NADK, NAIP, NCF1, NCF2, NCF4, NDUFA8, NFYA, NR3C1, ODAD1, P4HB, PALMD, PAQR8, PCDHGA5, PDIA4, PIK3AP1, PLIN2, PPP6R3, PRKAG3, PRKCE, PRNP, PTBP2, PTPN6, PTPRJ, RAB5C, RALGAPA1, RASEF, RICTOR, RIDA, RIPOR2, RNASE1, RPS6KA6, SARAF, SCAI, SCP2, SDF2L1, SENP6, SERTAD4, SGTB, SIRAL2, SLC14A1, SLC19A3, SLC31A1, SLC35F6, SLC37A2, SLC7A6, SNX10, SORD, SPI1, SSR3, STAR, STK11IP, STK39, STXBP5, SYNGR2, TALDO1, TARS1, TFG, TIMELESS, TLR2, TMED2, TMED9, TMEM106B, TMEM220, TNFRSF21, TPI1, TPSAB1, TPSB2, TTBK2, TTC14, TXN, TXNDC17, UBR1, VAMP8, VDAC1, WDSUB1, ZBTB44, ZNF286A

Column: Table_3.xlsx-Table_S3i_ILLN-JELN_uni-shared-Unnamed_4
Caption: DE (FDR < 0.05) when comparing MAPinf versus MAPneg cows ( Figure 1A and **Supplementary Tables S3A–D**)  Click here for additional data file
Genes (26): ABCC8, ADCYAP1R1, ATP8B4, CCL2, CD14, CPA3, DDIT4L, EYA3, FAM234B, FHL5, FOS, FOXRED2, HMOX1, HYOU1, IL17RB, NFE2L1, PEDS1, PFKFB3, PTDSS1, PTPRO, RGS2, SERPINB6, SLC17A9, SPTA1, TTC21B, UGT8

Column: Table_3.xlsx-Table_S3j_IL-JE_shared-uniq_DEG-Table_S3j_Unique_and_common_DE_genes_identified_in_IL_and_JE
Caption: DE (FDR < 0.05) when comparing MAPinf versus MAPneg cows ( Figure 1A and **Supplementary Tables S3A–D**)  Click here for additional data file
Genes (431): ABCA3, ABCB1, ABCG1, ACADS, ACSF2, ACSS1, ADAM19, ADCY7, ADGRE1, ADORA2B, AGBL3, AGMO, AIG1, ALDH1A1, ALDH3A2, AMN, ANGPT2, AOAH, APBB1IP, APOA1, APOB, APOBEC3H, ARHGAP30, ARL11, ARMC12, ASAP1, ATP6V0E1, B3GNT3, B3GNT5, BAIAP3, BATF2, BIN2, BMP4, BPIFB1, BTLA, C11orf86, C16orf54, C16orf96, C1QA, C1QB, C1orf54, C21orf91, C3AR1, CALR, CBLB, CBLN4, CCDC180, CCL19, CCL4, CCR7, CD200R1, CD27, CD28, CD37, CD4, CD40, CD44, CD48, CD72, CD74, CD79A, CD79B, CD83, CD84, CDH10, CDHR2, CEACAM1, CHP2, CHSY1, CIITA, CLCN1, CLCN2, CLDN15, CLEC1A, CLEC4F, CLEC6A, CLEC7A, CLIC2, CLNK, COL17A1, COL23A1, COL4A3, COL4A4, COXFA4, CPO, CPXM2, CR2, CREG1, CRTAC1, CRYBG3, CRYZ, CSF1, CSF1R, CSGALNACT2, CTSA, CTSC, CTSH, CTSK, CTSS, CTSW, CTSZ, CXCL1, CXCL11, CXCL13, CXCL16, CXCR3, CXCR4, CXCR5, CYBB, CYFIP2, CYP1A1, CYP27B1, CYP2C18, CYP2C19, CYP4F2, CYP4V2, CYTH4, DDC, DEGS2, DEPDC5, DMRTA2, DNAH10, DNAH17, DNAJB7, DPEP1, DRAM1, DTNB, DUOXA2, DUSP2, ECI2, EDN3, EFCC1, EFNA1, EID2, ELK3, ENPEP, ENTPD2, ENTPD8, EPHX1, EPS8L3, ERICH4, ESPN, ETNK2, ETV6, EVI2B, F11, FAM234B, FCER1G, FCGR1A, FCMR, FCRL1, FDXR, FERMT3, FGD2, FGR, FLI1, FMN2, FMNL1, FMNL3, FMO5, FOXRED2, FST, FTH1, FXYD5, FYB1, GAL3ST1, GBP2, GBP4, GBP5, GCNT3, GHITM, GIMAP7, GLDC, GMFG, GNA15, GNS, GPD1, GPRIN3, GPT, GSAP, GUCA2A, GUCA2B, GZMK, HAAO, HABP4, HACL1, HES2, HEXB, HIF1A, HMOX1, HOOK2, HVCN1, HYAL1, ICAM1, ICAM2, IDO1, IFI16, IFI30, IFIT1, IFIT2, IFNLR1, IGSF6, IHH, IKZF1, IL10RA, IL12B, IL18RAP, IL1RN, IL2RB, IL2RG, IL4I1, IL7R, IMPDH1, INPP5D, ISG15, ITGAL, ITGB2, KCNA3, KCNB2, KHK, KIF12, KIF19, KLF10, KLHL5, KLHL8, LAG3, LCP1, LDHA, LDHD, LDLRAP1, LEF1, LGALS9, LGR5, LPL, LRAT, LRRK1, LRRK2, LRRN3, LTB, LTB4R, LTF, LY6E, LYPD8, MAP3K8, MAPK4, MAT2B, MERTK, MGAM, MIA2, MLKL, MME, MMP15, MOB3A, MOCOS, MOCS1, MR1, MS4A1, MTHFD1L, MTHFD2, MYC, MYO1G, NAIP, NAPSA, NCF1, NCF2, NCSTN, NFAM1, NFE2L3, NFKBIA, NFKBIZ, NGEF, NINJ1, NLRC4, NMI, NQO1, NQO2, NRN1, NRROS, NSUN7, NUDT16, P2RY6, PAF1, PAQR5, PARP8, PARVG, PCBD1, PCLO, PDE6B, PDZK1, PEBP1, PEPD, PFKFB1, PFKFB3, PI4K2A, PITX2, PKP3, PLAC8, PLCD1, PLEK, PLLP, PPP1R18, PREX1, PRKCZ, PSAT1, PSPH, PTPN1, PTPN7, PTX3, RAB44, RAC2, RAP1A, RASAL2, RCSD1, RGL1, RGS1, RGS20, RHOD, RHOG, RILPL2, RNASE6, RNF128, RNF213, RPA1, RTP4, RUNX2, S1PR5, SAMD3, SAMHD1, SAMSN1, SARM1, SCARB1, SCIMP, SCNN1A, SCPEP1, SCRN3, SCTR, SDS, SEC14L1, SEC16B, SELPLG, SEMA3B, SERHL2, SERPINA5, SERPINB5, SERPING1, SGPP1, SH2D1A, SH2D3C, SH3BGRL3, SH3KBP1, SHISA5, SLAMF1, SLAMF7, SLAMF8, SLC11A1, SLC15A3, SLC1A1, SLC25A19, SLC25A34, SLC26A6, SLC27A5, SLC29A3, SLC2A5, SLC36A2, SLC45A3, SLC46A2, SLC67A1, SLC6A9, SLC7A1, SLC7A9, SLC8A3, SLC9A2, SND1, SP110, SPIC, SPN, SPNS2, SPOCK2, ST3GAL1, ST6GAL1, STAB2, STAT1, STAT2, STING1, STK10, STK4, STRADA, SUSD1, SUSD2, SYDE2, TAGAP, TASL, TCAIM, TCN1, TECR, TFEC, TIFA, TIGAR, TLR4, TMEM106A, TMEM184A, TMEM82, TNFAIP3, TNFRSF18, TNFRSF1B, TNFSF13B, TNFSF8, TNFSF9, TNIP1, TPP1, TRPV2, TSKU, TTLL1, TYK2, TYROBP, UBD, UGT1A1, VCPIP1, VNN1, VNN2, WARS1, WDFY4, WIPF1, XAF1, XCR1, ZDHHC18, ZMYND15, ZNF365, ZNF454, ZNF618, ZNFX1

Column: Table_3.xlsx-Table_S3j_IL-JE_shared-uniq_DEG-Unnamed_2
Caption: DE (FDR < 0.05) when comparing MAPinf versus MAPneg cows ( Figure 1A and **Supplementary Tables S3A–D**)  Click here for additional data file
Genes (114): A4GALT, A4GNT, ABCA10, ADAMTS2, ALOX5, ALOX5AP, ARG2, ATF3, B9D2, BAG3, BIN1, CAPNS1, CAVIN4, CCN2, CD5L, CDCA7, CENPV, CFI, COL4A6, COPRS, CORO1C, CUEDC2, CYB5A, CYSLTR2, DHFR, DKK1, DYNLT1, EDNRB, EIF4EBP1, ELN, EMB, EML5, EPHB3, F13A1, FAM181B, FAM20A, FAM20C, FFAR4, FKBP1A, FLT1, FUNDC1, FXYD3, GALNT5, GAPDH, GDPD5, GP2, GPR68, GPR82, HDAC5, HEBP1, HEPACAM2, HHIP, HTRA1, IGFBP3, KDR, KLF15, KLF9, LGALS1, LIF, MACC1, MAP2K1, MAP7D1, MAPK1IP1L, MAPRE1, MCEMP1, MDN1, MECOM, MLPH, MYOF, NECTIN3, NPNT, NRP2, NUDC, OGFRL1, OPTN, PBLD, PDK4, PEA15, PKHD1, PLEKHO1, PPP1R15B, PRAM1, PRKAG3, PTH1R, PXDC1, REG3G, REP15, RHOB, RND2, S100A4, SH3BGRL, SIGLEC1, SLC12A2, SLC38A11, SLITRK6, SPINK4, SPSB1, ST6GALNAC1, STAB1, SYCP3, TARM1, TBC1D1, TDRKH, TIMP2, TLN1, TMEFF1, TMEM116, TMEM150C, TSC22D2, TSPYL5, TXLNB, WFS1, ZBTB16, ZNF219

Column: Table_3.xlsx-Table_S3j_IL-JE_shared-uniq_DEG-Unnamed_4
Caption: DE (FDR < 0.05) when comparing MAPinf versus MAPneg cows ( Figure 1A and **Supplementary Tables S3A–D**)  Click here for additional data file
Genes (73): ACOD1, ACSL6, ADAMTS19, ASGR2, ATP13A3, BCL2A1, BST1, CA8, CARMIL3, CBR1, CCR1, CD14, CD163, CD180, CD1E, CD274, CD68, CFAP221, CHI3L1, CLEC4E, CXCL9, DCSTAMP, DUOX2, EGR2, ELOVL5, ENPP5, EOMES, FKBP5, GPNMB, HP, IFI6, INSC, ITGA8, LGMN, LIPA, LTC4S, LYZ, MRC1, MSN, MSR1, MX2, MYBPH, NOD1, NOD2, NOS2, NUPR1, OLR1, P2RX1, PLA2G2A, PLA2G5, PTAFR, RAB7B, S100A11, S100A12, S100A2, S100A8, S100A9, SAMD9, SLC13A5, SLC22A16, SLC31A2, SLC5A6, SNX10, TACR3, TBC1D2B, TM4SF19, TNIP3, TRPV1, TSC22D3, TTN, VSIG4, VSTM1, WNT2

Column: fimmu-12-760931.nxml--Gene_Symbol
Caption: HOXA9, HOXA6, HOXD4, HOXA10, HOXA5 and HOXB3 were among the top DE genes ( **Table 4**)  Top differentially expressed genes, including genes of the HOX family, between ileum MAP-infected and jejunum MAP-infected tissues1HOXB9ENSBTAG00000011476 (HOXA9)HOXD4NPC1L1HOXA6TSPAN1ASS1Bta-mir-196a-1HOXA10ST8SIA6APOA4PITX2ENSBTAG00000017233GATA4bta-mir-10bMMENPNTSLC5A8HOXA5ENSBTAG00000027225 [LAP (lingual antimicrobial peptide)]HOXD3HOXB3
Genes (31): ACOD1, ADGRE1, BPIFB1, CD14, CD1E, CD68, CLEC4E, CLEC4F, CXCL9, CYP27B1, DCSTAMP, DUOX2, DUOXA2, GAL3ST1, GPNMB, HP, LTF, LYZ, MX2, NOS2, OLR1, PFKFB1, PLA2G5, S100A12, S100A8, S100A9, SDS, SLC11A1, SLC13A5, SLC36A2, TLR4

Column: fimmu-12-760931.nxml--Gene_Symbol_1
Genes (28): A4GNT, ACOD1, CCDC180, CCN2, CD163, CD1E, CD68, CFAP221, CLEC4E, DCSTAMP, DUOX2, F11, GPNMB, LYZ, OLR1, PLA2G2A, PLA2G5, PTX3, S100A12, S100A8, S100A9, SLC13A5, SLC31A2, ST6GALNAC1, TM4SF19, TNIP3, TRPV1, TXLNB

Column: fimmu-12-760931.nxml--Gene_symbol
Genes (19): ADCYAP1R1, AK5, CCL2, CPA3, DDIT4L, ELMOD1, IFITM10, IGFBP2, PFKFB3, PI16, PTN, QPCT, RGS13, SERPINB6, SLC16A12, SLC17A9, SLC45A3, SPTA1, TPSAB1

Column: fimmu-12-760931.nxml--Gene_symbol_1
Genes (27): ASGR2, C9, CCN1, CLEC4E, CPS1, CYP27B1, DCSTAMP, DPEP1, EBF2, EYA3, FABP1, FAM234B, GLDN, GRIN3A, KCNMA1, MREG, NAALADL1, PEDS1, PRKAG3, RIDA, SERPINB6, SLC14A1, SPTA1, STAR, TPSAB1, TPSB2, TTC21B

Column: fimmu-12-760931.nxml--Gene
Genes (10): APOA4, ASS1, GATA4, MME, NPC1L1, NPNT, PITX2, SLC5A8, ST8SIA6, TSPAN1
